Gene lists read by software from the paper's tables and supplementary files (Rummagene). Names were converted to human gene symbols, whatever the organism studied; row order is not kept.

Genes (19): AKT1, ALK, BRAF, CD274, DDR2, EGFR, ERBB2, FLT1, FLT3, IDH1, JAK2, KRAS, PTEN, RET, ROS1, SMO, SRC, TP53, VEGFA
Column: main.nxml-Table_3-Protein_Domain

Paper: PMC10950675
